Paper: PMC9881411
Gene lists read by software from the paper's tables and supplementary files (Rummagene). Names were converted to human gene symbols, whatever the organism studied; row order is not kept.

Column: Table_2.xlsx-immune-related_genes-gene_list
Caption: Database (MSigDB, http://www.gsea-msigdb.org/gsea/index.jsp). In general, 1,094 immune-related genes and 180 inflammation-related genes shown in **Supplementary Table 2**  Click here for additional data file
Genes (958): GSK3B SLC22A17 BIRC5 PTGDS CMTM5 CCR5 PLXNA2 PTX3 BID ACVRL1 HLA-DQB1 CD1E SPP1 APOM KITLG CD40 NOX5 NGFR OPRL1 NR2F6 IL1RAP KLRC4 TNFSF9 LCN10 TAP1 LTBP2 ROBO1 INHA C3AR1 PLXNC1 STAT1 LGMN PSMD2 CELA1 HLA-DQA1 GDF7 ITGAL S100A14 CDH1 IL17RB PDGFA GDNF INSL5 IL18R1 ISG15 SORT1 MAP2K1 AGRP HSP90AA1 JUND HLA-A ANGPT1 LMBR1 BMP5 CXCR5 MSR1 ANXA6 PML MIA PROC KIR2DL4 CX3CL1 RBP4 OXT NGF BMP6 AMH FABP5 KIR2DS4 TRIM22 ELANE EREG THPO THRB IL2RG S100A7 LAT IL23A SEMA3E NTF3 OSMR FGFR3 FPR2 EDN2 PSME2 SAA1 CREB1 FGF13 NLRX1 CMTM1 TANK S1PR2 NFKBIZ BCL3 PIK3R1 PRLH PLXNA1 TEK ANGPTL6 SYK PSMD8 S1PR1 ANGPTL4 NR0B2 BMPR2 AKT3 CCL16 PDGFB LTBP4 CD1B KNG1 TMSB4X MAPK14 CCL22 FGF9 CD22 TNFRSF21 NENF DEFB1 PTPRC PSMD11 TNFRSF25 CALR SDC2 VAV1 NR4A2 CXCL11 IL2 LTBP3 BMPR1A IL31RA LCN15 IL17B CAT IRF1 PTGER3 R3HDML FGF22 CCL13 S100A7A PTH2R LCN1 TYK2 FABP4 NCK2 CD40LG NTF4 ARG2 EGF SLPI LHCGR RAC1 CCL19 NOS1 PGLYRP2 FGF5 MX1 SOCS3 BMP4 AGT SECTM1 LYZ CXCL6 NMBR TFR2 PTGFR FGF17 ORM2 INPP5D FGFRL1 FLT4 PMCH OGFR PDCD1 IL11RA CDK4 CKLF MIF CMTM3 HLA-C HLA-F SEMA4G CXCL5 CCL15 JAK1 EBI3 TNFRSF12A TLR4 LEFTY1 CRLF2 IL20RA ANGPTL7 BMP8A JAG2 IL2RB F2RL1 S100A13 ENG AR HLA-DRB5 VIPR1 PIK3CA IL17RA CCL5 NR2F1 PF4V1 CTF1 PTGER2 S100A3 TNFRSF9 IRF3 HBEGF IL1B NFAT5 NR1D2 CRHR1 ANGPT4 CCL14 IL22RA2 MAVS PF4 CCRL2 VIP BMP1 FIGNL2 INHBA CCR9 GNAI1 NEO1 LCNL1 PSMC3 CD3D IL1R1 RELB PDIA3 SH2D1A HLA-G MICA LCN12 TGFBR2 COLEC12 FASLG IRF7 PPBP SEMA6A ARAF PIK3CB OBP2A KCNH2 TFRC BTK GHR NFATC2 ULBP1 NCK1 PRKCQ CXCL12 CSF1 MX2 CCL25 SCG2 IL12RB1 CHIT1 SCTR IL3RA S100A16 PSMC5 HDGF ESRRB ISG20 HSPA1L TMSB10 IL17RC CCL8 NUDT6 NPPA CTSB TNFRSF1A TGFBR3 NR2C2 MSTN CXCR4 RSAD2 KLRC1 ESR2 DDX17 FAM3D APOBEC3C CCL24 AZU1 PAEP CMKLR1 VIM S100P HTR3A MET IFNGR1 SEMA3D ADCYAP1R1 FGF1 ECD DHX58 PROCR UNC93B1 SH3BP2 ELAVL1 CLCF1 NPR3 DCK APLNR TEC EDNRB GLP2R IL17RD SFTPA2 IREB2 CD81 BST2 PLAUR SEMA3C LTA NODAL CASP3 NOX4 OGN NRP1 LTBR CTSS CCL20 TAPBP NR1I3 BMP2 PPP3R2 ANGPTL1 VEGFB CARD11 FCN2 GPHA2 LIFR PLXNA3 LCN6 NRP2 GBP2 CD320 TNFRSF1B SDC3 ITGB2 HCST CXCL14 PDGFRL ACVR2A CCL7 MAPT CST4 DLL4 TK2 IL15 CCL11 RAC3 MUC5AC MAP2K2 IL9R FGF11 NOX1 SEMA4D PPP4C ACO1 TAP2 PLAU ILK FCGRT EDN3 MLNR CBLB IL13RA1 TRIM27 EPOR PSME3 LTBP1 SEMA5B AEN SOS1 ARRB1 UTS2 CCL2 DAXX GALR2 UBXN1 IL36R HSP90AB1 FCER1G IL13 JAK2 PAK4 SEMA3F IL32 NR4A1 CSK PTAFR CMTM7 PSMD14 XCL1 TINAGL1 LGR6 NCOR2 HTR3C GH1 KIR3DL1 ADAR PIK3CD TRH NR2E3 IL6 RNASE2 IL11 PRDX1 CCL23 TNFRSF17 FCGR3A IKBKE NFKBIE IL33 NR3C2 ACTG1 CSF1R SAA2 CD209 CD74 CCL17 PGC CCL4 BMPR1B NFATC4 LTF PTGDR ANGPTL5 IL4 FABP3 PRDX2 IL24 OAS1 TSLP LCK CD1A RHOA HSPA2 TYMP IL33R TSHB HCK IL22RA1 CLEC4M PTN RASGRP3 CCL4L2 IGF2R CALCRL TNFRSF11A KLRD1 MPO LALBA NFATC1 MUC4 IL1RN SHC3 NAMPT SOS2 TMPRSS6 BRD8 MARCO FCGR2B INSR TGFB3 PSMD4 GRN CD1C ULBP2 CCL26 CER1 SEMA4B CXCL13 IFNAR2 MALT1 GAL INSL3 TNF APOBEC3A NR1I2 PSMD5 ACVR1C IKBKB C5 PSPN CD19 APOD GFAP UCN FGF16 RBP2 IGF2 NOD2 MPL EPO HRAS TNFRSF8 SCT IL27 LCN8 SEMA7A PAK2 GZMB IKBKG HAMP HLA-DPA1 CNTFR SEMA4C HDAC1 SOCS1 PTPN6 HNF4A KRAS TNFAIP3 TRIM5 CCR7 RXFP1 AP3B1 CSPG5 FGF2 MAPK1 GALR3 SEMA3G CD14 DEFB124 IGF1R TNFRSF18 C5AR1 ZYX ITGAV S100B NR4A3 MC1R GCGR PDGFD IFNB1 NR1H3 CD86 BECN1 FLT3 PDF GMFB PLXNB2 SBDS STAB2 CD70 MAP3K14 FGR IFNE RNASEL TGFA NFYA NCR1 SERPIND1 TXLNA PTGER4 CGA TCF7L2 FAS S100A12 NFKBIB IL10RB TNFRSF10B IL12B PPP3CA SSTR2 PGRMC2 LCP2 PPARG HSPA1A ORM1 RORC LTB JAG1 TLR1 FYN LANCL1 CBLC IL19 ANGPTL2 RBP1 S100A11 FGF18 IFNGR2 HSPA5 WFIKKN1 LTB4R2 FGF7 FURIN VGF DEFB132 TNFRSF10D CX3CR1 PSMD1 NR1D1 MASP1 ERAP2 RNASE7 CXCL10 NRG2 KLKB1 IL20 SLC29A3 BLNK PSMD3 TXK CXCL1 IL7 GDF5 PRKCG GPR33 VDR LIF CAMP CTSG PIK3R3 PRLR PAK3 CXCR6 B2M SEMA4A PNOC PPP3CC LEP FABP9 CCL21 TOR2A FLT1 GNRH1 ALB CCR4 ESR1 RXRG CYSLTR1 IL6ST IL21R JUN DES LPA RAC2 SH2D1B RARG PENK CD3G PPIA PLCG1 AGTR2 OPRD1 NRG3 SSTR1 PLXNA4 SERPINA3 OSM PSMD13 SOD1 CMTM2 VEGFA BRAF EDN1 CCR8 CLDN4 CGB7 TYROBP IGF1 NFYB IRF9 OASL IFNAR1 RNASE3 APOBEC3H LGR4 CXCL9 PSMC6 SCGB3A1 HLA-DRA BTC PRF1 LRSAM1 A2M CSF3R RXFP3 KDR OSGIN1 HMOX1 SLIT2 PSME1 AVPR1A ULBP3 IL18 PTH1R APLN PROK2 HLA-B CMTM8 S100A6 PTGER1 VAV3 IFITM1 ERAP1 OSTN CD72 AGER GDF15 IL18RAP HLA-DRB1 PAK6 CYLD SYTL1 INHBB PLCG2 EGFR HGF RORB NRAS UBR1 NPR1 HLA-DMB C3 PTGS2 HSPA1B HLA-DPB1 TGFB1 MCHR1 TLR8 GDF11 MMP12 HLA-E DUOX1 PDGFC CTLA4 RARB GREM2 RETN CCL18 ADM PTK2 TNFSF4 LEPR RIGI IL17C MICB GPR17 PSMD6 SEMA6D F2R GDF9 LRP1 EIF2AK2 IL25 GDF3 TIE1 IL34 CCL3L1 PIK3R5 MMP9 IDO1 VAV2 ADM2 OXTR BMP8B ZC3HAV1L PDGFRA NOD1 IRF5 PTHLH RFXANK FGF20 SEMA3A ACVR1B SFTPA1 GLP1R PSMB8 LEAP2 CD3E PLTP IL15RA RELA ESM1 TNFSF13B TACR1 OLR1 CRABP2 SDC1 PPP3CB TLR7 NMB LIMS1 ADIPOQ PSMD10 RARA MASP2 IL6R CCR10 CRHR2 CYSLTR2 ANGPTL3 PCSK1 RAF1 PPARD IL17D FLT3LG IL16 HSPA4 ICAM1 RXRA CD4 ISG20L2 NR5A2 PTPN11 PSMD7 RABEP2 LMBR1L IFIH1 TNFSF14 CACYBP MAP3K8 RBP7 TLR2 ARTN TNFSF8 SEMA5A PSMC4 IL17RE PMP2 TPM2 IL27RA FGFR1 CANX GRB2 PPARA ROBO3 PLA2G2A FABP6 CALCR FPR1 RASGRP1 HLA-DQA2 ADRB2 AKT1 CXCL2 TNFRSF4 IL10 TSHR CLEC11A KL FGF8 HSPA8 SKIC2 RORA IL4R FAM3B TAC1 KLRK1 ICOS TBK1 ADRM1 CCR1 SRC NFATC3 SEMA6C THBS1 TNFSF12 CD48 TRPC4AP CSF3 AHNAK FOS ICAM2 CCL28 HFE CRIPTO CRIM1 GMFG CORT CNTF NR1H2 HSPA6 ADRB1 PGLYRP1 FGFR4 GKN1 CBL S100A10 CXCR3 UMODL1 PI15 RFX5 SLC11A1 IL2RA THRA GREM1 SHC1 NR3C1 ESRRA DUOX2 RFXAP PDGFRB TLR3 IL23R IFI30 PAK1 CCR3 RAET1G CSRP1 PPP3R1 ITK RLN2 COLEC10 GPI NRG1 LYN NFKB1 KIR3DL2 CXCL3 PYY AVPR2 PSMC2 NFKBIA IL5 VEGFC TUBB3 CSF2RA CD244 EDNRA ADIPOR1 TPT1 PRKCA NEDD4 CCL3 BMP3 C8G MAPK8 TG ACVR2B AQP9 TNFRSF10A CETP NR2C1 IFNG SP1 GDF10 IL12A PGLYRP4 PIK3R2 SPINK5 MDK BACH2 AMHR2 CDC42 CMA1

Column: Table_2.xlsx-inflammatory-related_genes-gene_list
Genes (180): CXCR6 SLC1A2 CD82 KCNA3 SELL ICOSLG GPR183 CSF1 GCH1 ITGB3 CMKLR1 LIF CCL24 LCP2 TPBG FFAR2 SLC7A2 SGMS2 CCL17 CALCRL ABCA1 GPC3 HRH1 HIF1A CSF3 SELENOS PIK3R5 SRI AQP9 CXCL9 EDN1 PTGIR PROK2 IL1R1 PTPRE EMP3 ROS1 CCL7 BEST1 IFNAR1 CCR7 LTA ITGA5 IL15 ADGRE1 VIP LYN OLR1 KCNMB2 CHST2 IL2RB LPAR1 MEP1A ADRM1 SERPINE1 P2RX4 PSEN1 IL6 NOD2 HPN RGS1 ATP2B1 SCARF1 ACVR2A CD55 SELE IL18RAP PTGER2 CLEC5A CD70 APLNR AXL BTG2 CCL2 C5AR1 FZD5 IL10 IL18 TACR3 SPHK1 GABBR1 IL18R1 ATP2A2 KIF1B CCRL2 GNA15 NMUR1 SEMA4D IFNGR2 RIPK2 AHR CD69 LAMP3 ACVR1B LDLR IRF1 SLC7A1 PLAUR MET SLC31A2 IFITM1 ATP2C1 SLC31A1 MYC TNFSF9 CD48 P2RX7 CCL5 CXCL6 GNAI3 PDPN C3AR1 PDE4B TACR1 PTAFR NAMPT PVR NLRP3 CD40 RGS16 MMP14 KCNJ2 FPR1 ICAM1 TLR2 EBI3 NFKBIA TLR3 IRF7 MSR1 P2RY2 PTGER4 CSF3R TLR1 TIMP1 IRAK2 CX3CL1 TNFRSF9 ADORA2B LY6E STAB1 NMI TNFAIP6 IL1B RELA TNFRSF1B IL4R IL12B RHOG GPR132 OSM CCL20 KLF6 SCN1B LCK F3 CCL22 CDKN1A INHBA NFKB1 CD14 OSMR RNF144B MARCO EREG TAPBP IL15RA RASGRP1 BST2 CXCL10 ITGB8 SLC4A4 HAS2 CXCL11 ADM RAF1 HBEGF EIF2AK2 DCBLD2 BDKRB1

Column: Table_4.xlsx-uniCox-Table_4_The_survival-associated_DEGs_for_breast_cancer
Caption: with OS. Then, 49 genes were identified as survival-associated DEGs, which are listed in **Supplementary Table 4**  Click here for additional data file
Genes (49): LCN1 FGF8 PDCD1 APOD CXCR3 TCF7L2 JUN IL33 VGF FABP6 IL12B SDC1 GPR132 SOCS3 TYMP NOS1 RXFP1 TNFRSF8 ABCA1 LTB SELL TSLP TNFRSF18 CD19 IFNE IFNG TACR1 CXCL13 HGF SAA1 IL24 KCNMB2 AVPR1A FFAR2 NRG1 ADRB1 NPR3 TNFSF4 PSME2 IL27 LAMP3 SCG2 S100B AMH CCL25 IL17B FLT3 BCL3 IRF7

Column: Table_3.xlsx-immune-related_DEGs-Table_3_Differential_gene_expression_analysis_for_breast_cancer
Caption: (FDR)-adjusted p-value < 0.05 were identified as differentially expressed genes (DEGs) and listed in **Supplementary Table 3**  Click here for additional data file
Genes (397): ELANE PF4 TSHR NOS1 PLAU OLR1 TPM2 GKN1 SCGB3A1 KL AMH RBP2 UTS2 ULBP1 IL22RA1 IRF7 PAK3 KCNH2 NR4A1 CSF3 KNG1 GPR33 AHNAK INHA MUC5AC FGF16 C8G TNFRSF8 FGF1 PDGFD IL11 IL27 SEMA5B HGF RXFP3 FLT4 IL19 AVPR1A BCL3 FOS ACO1 LCN1 PMCH KIR2DL4 OXTR RBP4 CELA1 FAM3D NPR3 HSPA6 DES S100B TNFRSF18 PROC HLA-G TCF7L2 TAC1 CCL25 RNASE2 OASL IL32 PDGFRL LTB HTR3C ROBO3 OPRD1 FGF2 UCN MASP2 TNFSF4 WFIKKN1 CCL14 CRIM1 EGF LGR4 IKBKE PRLH OSTN THPO BIRC5 PF4V1 VAV2 NRG2 SERPIND1 PAK1 IL13 RSAD2 OBP2A CXCR4 CMA1 ANGPTL6 S100P CD1A ICAM2 FGF5 PYY TAP1 CLEC11A VIM STAT1 PPP4C S100A14 CETP CXCL12 BACH2 CCL7 RNASE7 GH1 ARTN IL17C ADM JUN IL17D LHCGR TSHB LEP NRG1 PTGS2 ADM2 HDGF ULBP2 BMP6 CD209 CSF3R LCN12 S100A7A IL12B ORM1 RASGRP1 SDC1 FABP9 PDGFA GPR17 CCL17 RARA PTGDS SHC3 MMP9 NFAT5 PLXNA4 RBP7 RXFP1 OSM DEFB132 EDN1 SSTR1 CCR4 IL2RB FLT3 IDO1 GFAP GDF9 CD19 PTGER4 LGR6 NR3C2 IL17B PRKCA BMP3 UMODL1 TRH SEMA3A GNAI1 GCGR SPP1 PPARG R3HDML IL18 OGN FGF7 CCL20 NR2F6 NMB TGFBR3 FGFR3 PIK3R1 FGF17 GALR2 MARCO IL24 IL17RD CLEC4M SCTR CGB7 PLTP GALR3 MPL VGF CXCL3 NRP1 ISG15 GPHA2 ORM2 MIF RXRG IFITM1 LCN6 GDF10 CX3CL1 NPR1 AGRP CCL24 EDN3 PPBP CBLC PGLYRP4 ANGPTL4 LEPR LCN10 TUBB3 ISG20 SEMA3F AVPR2 SSTR2 ANGPT4 SFTPA1 CALR BMPR1B PSME2 LTA TLR4 HLA-DQA2 CSPG5 SLC29A3 CCL2 CCR7 LTBP4 CST4 CGA GLP2R TSLP CMTM5 RLN2 ADRB1 MDK PENK FGFR4 MSTN CCR3 APOBEC3A CAT RAC3 CRHR2 NOD2 BMP8A INHBA NGFR SAA2 MPO CALCR CXCL11 IFNB1 ESR2 TIE1 PI15 GHR GDNF IL9R TNFRSF10D SLIT2 ACVR1C BMP2 APOD TYMP CSRP1 S100A16 BMP8B IFNG CX3CR1 GDF15 CMTM7 CCL28 IL34 CXCL9 IFI30 IGF1 PLAUR AGT CAMP ANGPTL1 ADRB2 LIFR ICOS NFKBIE CCL21 FGF8 ANGPT1 MX1 CXCL13 EGFR ADIPOQ BMP5 PAEP S1PR1 ESM1 SEMA3G SCG2 CRABP2 IL11RA SAA1 IL31RA IFNE SPINK5 GREM2 CNTFR TNFSF13B CCR8 TNFRSF9 NR5A2 TGFBR2 LYZ MET TOR2A SEMA3D COLEC10 PMP2 PIK3R2 PPARA PCSK1 PTN LRP1 PDGFRA IL21R IL33 PLA2G2A PAK4 TG RARB IL22RA2 IL20 FABP4 PTGFR ADCYAP1R1 CCL13 ESR1 RETN EDNRB SEMA5A NR3C1 MMP12 CCL23 TFR2 FABP6 MASP1 TFRC A2M RABEP2 SEMA7A STAB2 PTGER3 SCT DEFB124 PTX3 ANGPTL5 IL6 TMPRSS6 C3 ANGPTL7 BST2 THRB CTSG TINAGL1 CXCL10 S100A11 TNFRSF4 CCL11 PDCD1 SECTM1 EPO TACR1 PTH1R PRLR CXCL2 EDN2 PSMD3 CRIPTO CTLA4 CER1 TEK MICB FCGR3A GAL NODAL VIP CCL16 SLC11A1 NR4A3 OAS1 NTF4 SOCS3 PLXNA3 CXCR3 VAV3 SEMA6A SEMA6D ANGPTL2 CXCR5

Column: Table_3.xlsx-inflammatory-related_DEGs-Table_3_Differential_gene_expression_analysis_for_breast_cancer
Caption: (FDR)-adjusted p-value < 0.05 were identified as differentially expressed genes (DEGs) and listed in **Supplementary Table 3**  Click here for additional data file
Genes (54): IRF7 IL18 IL6 SERPINE1 BST2 INHBA NOD2 CX3CL1 GPR132 ROS1 F3 EDN1 FFAR2 VIP KCNMB2 CXCL10 TACR1 CCL24 MET RASGRP1 SLC1A2 TNFRSF9 CCL7 SELL CCL20 IL2RB ABCA1 MARCO CSF3R KLF6 CXCL9 OSM NMUR1 LTA IFITM1 SELE CLEC5A CCR7 KCNJ2 GPC3 IL12B CCL2 ADM PLAUR CSF3 MMP14 CCL17 TACR3 PTGER4 LAMP3 TIMP1 OLR1 CXCL11 HPN

Column: Table_5.xlsx-multiCox-Table_5_The_coefficients_of_genes_weighted_by_the_multiple_regression
Caption: , with corresponding regression coefficients determined by multivariable Cox regression analysis, as shown in **Supplementary Table 5**  Click here for additional data file
Genes (18): IFNG ADRB1 LCN1 SDC1 PSME2 AMH NRG1 APOD FLT3 AVPR1A JUN KCNMB2 HGF NPR3 IL27 NOS1 TSLP FABP6
